Paper: PMC5289977
Source: Rummagene, which extracts columns of genes from supplementary tables. Genes are given as human symbols even where the study used another organism, and not in the table's order.

Column: fneur-08-00017.nxml--Neurological_injury_level
Caption: Of the **1**  Participant demographicsC6T6C5T10C4T7T12
Genes (5): C4A, C5, CD1A, C6, CD6
